Paper: PMC9231623
Gene lists read by software from the paper's tables and supplementary files (Rummagene). Names were converted to human gene symbols, whatever the organism studied; row order is not kept.

Column: pnas.2201980119.sd02.xlsx-Dataset_S2-Unnamed_2
Genes (1167): RRBP1, FBN2, TAPBP, NCAPG2, RNF149, ERLEC1, MSMO1, ECI1, CXADR, NCLN, SEC11A, SUSD6, IL1RAP, P4HA1, IGF2R, VMA21, GNPTAB, HSPH1, TMEM258, POMGNT1, PIGK, GPR107, LGR4, TMTC2, LPL, NUP210, PLOD2, SLC61A1, EMC8, EMC7, DOLPP1, TMED4, PLXNA1, CDON, COL3A1, MEGF8, CANX, MICA, C1RL, TMEM67, WNT5A, SLC38A1, R3HDM1, IL6ST, PAICS, IPO13, EMC3, DCBLD2, FAT4, AIF1L, RANBP6, POFUT1, PPM1L, GNPTG, NME1, PTPRS, FAM8A1, LARGE2, GLYR1, UXS1, FANCA, PDLIM1, SLC29A1, SMARCE1, PROS1, PLEKHA5, DIPK1A, CLU, GALNT4, PSMC1, CNPY3, ATP2A2, CSTB, TMEM201, MAGT1, ATP2B1, PLBD2, TMEM214, NEDD4L, CACHD1, ANPEP, MST1R, IKBKG, PSAP, DCAKD, TFPI2, PTK7, DNASE2, MAP7, ENTPD7, MAT2B, CTSL, ERLIN1, ARSK, KIF2C, HACD3, ATP6AP1, PLAUR, EMC9, CERCAM, THBS1, MBOAT7, PBK, STRAP, DIPK2A, LMBRD2, TGM2, ATP2A3, BTN2A1, CSGALNACT1, KIAA0319L, LAMA1, B4GALT5, ITGB8, VAPB, SEMA3B, PROCR, EXTL2, HM13, SEC24C, TOR1A, RCN2, NF1, FKBP11, TPM4, PRMT5, TXNDC11, TUT7, CLPTM1L, ERMP1, GALNT2, CPSF2, ATP1B3, PPP2R2A, MANBA, SLC38A2, TIMP1, SELENOI, TSG101, PTGFRN, SGCB, MATN2, HYOU1, ATP5PD, SCAPER, B3GLCT, TWSG1, LDLR, IGF1R, GOLM1, DNAJB11, CD109, TMEM164, FKBP2, FDFT1, ABCC3, SGSH, HNRNPK, MYH9, GPHRB, ATP1B1, NPC1, FANCI, RCN1, SEZ6L2, NELL2, TMED1, PCYOX1L, SYMPK, CAMLG, NGLY1, ARFGEF2, TMEM106C, SNAP23, VPS35, TMX4, GXYLT1, TMED5, B3GNT9, ATP5F1B, JMJD8, FZD6, COCH, NOTCH3, LOX, HEG1, GNAI2, CKAP4, EDEM2, GALNT1, SDHB, LEMD3, TNFSF9, RUSF1, RCN3, CELSR2, CHRNA5, ABCA2, CEMIP2, QPCTL, DNER, TLL1, DHCR7, CACNA2D1, HTT, STT3B, PDF, DHX36, SVIL, CST3, FAM20B, SLC39A1, AKAP1, GORASP2, CADM1, LPCAT4, ACKR3, CD47, FKBP10, ITPR1, LYSMD3, XXYLT1, TMEM38B, ERLIN2, COL1A1, CHST3, CTSD, DNASE1L1, NUCB2, BAG2, CRTAP, NECTIN2, PON2, ABCA7, PRDX4, HMOX2, CD58, UGGT1, UHRF1, LRP6, PRDX3, PLA2R1, BTD, CHSY1, HYAL3, ARV1, SDF2L1, PPT1, CPSF1, FSTL3, DHX15, GNAI3, GUSB, ADPGK, TMEM259, MRPS12, NOMO2, HECTD1, CALU, TMEM161B, CSGALNACT2, EPHB2, NOTCH1, EIF4G3, LAMP1, HTRA1, FRAS1, ERP44, DDX1, ADAM9, PODXL, NDST1, DNAJB14, TMEM41B, ERP29, PCSK9, ABCF1, SERPINI1, EDC3, TYW1, SEC61A1, NDUFB11, EEF1B2, TK1, TMEM43, PGAP4, PRDX2, PTDSS2, LGALS3BP, SYT12, DNAJC1, PDIA4, SNX14, KLF16, GANAB, B3GALNT1, MYORG, NPTX1, GGCX, SSR4, SLC22A3, TPX2, NECTIN3, CCN1, COL6A1, NRM, PXDN, DAG1, METTL9, SLC27A3, ENPP1, CACYBP, ADAM17, LAMB3, SLC3A2, ADAM12, MAN2A2, FAP, ASPH, FURIN, VASN, ITGA3, SPC25, STMN1, CUTA, TSKU, SLC39A6, TM9SF2, SLC30A7, DSEL, CYP1B1, KIRREL1, ADAM10, SELENOF, OLFM1, TXNDC16, LRRC8D, TMEM131L, P2RX5, GRN, DGAT1, HSP90B1, PIEZO1, TGFB1, M6PR, LRP4, TAP1, ANO6, GPAT4, CCDC47, RAB34, PODXL2, LANCL1, ITGA6, PDIA3, TOR3A, PLXNA3, APOL2, NOMO1, CNPY2, KLHL11, GAL, SGPL1, ALG11, BST2, ITGB5, YIPF4, MANEAL, GPRC5A, DSG2, NRP2, FUT8, HSPBP1, LPCAT2, DDX55, GOSR1, EPHA2, MTA2, CTSA, SLC33A1, BRI3BP, CERS6, P3H2, PGAP1, PCYOX1, PSMD2, B4GALT1, TPST2, KIAA2013, PRXL2A, PRCP, RTN4, MTPN, SCARB2, PTGS1, SREBF1, ELOVL5, MBTPS1, ARHGAP21, ALG6, TXNDC12, RIMOC1, BSG, ADSL, TMX3, PALLD, STIM1, ABCE1, SCARB1, CERS5, CLIC1, PFDN2, P4HA3, SERPINE1, SLC6A6, CA5A, ARL6IP6, CANT1, SPCS3, USP48, ALDH3A2, SMOC1, ABHD14A-ACY1, TMED7, WDR62, PPP6R3, TOR1AIP2, CYB5B, PRPF19, SDF2, PLXND1, PIGN, ITGAV, EPDR1, ATP6V0A1, LOXL1, HIF1AN, HMGCR, TANGO6, SURF4, DNMT1, CCPG1, IGFBP4, DRG1, UST, MYDGF, NPM1, ALG12, CRELD2, P3H3, HLA-E, FADS2, MTDH, KIF18A, PAM, TFRC, NADK, TMEM131, NEK9, RELA, OGFOD3, NENF, RUFY1, ENDOD1, BZW2, HNRNPUL2, CPT1A, ERAP1, CXCR4, GOLGA5, SULF2, GPAA1, FUCA2, ADGRA3, RPN2, UBE2J1, CLPTM1, COL4A4, PTPRJ, SPINK6, LAMB1, COLGALT1, SPTLC1, FOLR1, BMPR1A, HLA-A, POMK, CHST14, PRAF2, EMC2, RNF213, MAN1A1, GM2A, SRPRB, ERGIC1, SACM1L, COPS4, SLC37A4, ELAC2, CCN2, OSBPL9, ECEL1, GJA1, LTN1, VAC14, B4GALT7, GINM1, PIGS, SARAF, COL15A1, TMEM231, ADGRG1, PVR, OSTC, MOGS, ATRN, CNTNAP1, DNAJC10, ROCK2, NAGPA, CNPY4, BCAP31, EDEM3, ADAM15, MGST3, LMF2, PIGG, SCARA3, TTC17, C4A, MANF, PIGX, APLP2, MGRN1, LRRC8A, B4GALNT1, TM2D3, UGT8, WARS1, HLA-F, KDELR1, DEGS1, ECE1, EPHX1, ECM1, ST6GALNAC4, LMAN2L, MAN2B2, PCDH7, SLC12A2, LPCAT3, MET, MYOF, HSPA13, MAP1B, IFI30, NAT14, LRP12, NT5DC1, LNPEP, PLXNB2, TM9SF1, ITGA5, FAM3A, TMEM132A, EPHB4, TMX1, TNFRSF1A, TOR1B, LRRC59, ROR2, EMC1, NAGLU, NID1, CNOT12, CKAP2, GRIK2, NPTN, NME1-NME2, USP15, MEST, OLFML2A, DDB1, STT3A, CSDE1, CHST12, LRP11, LRRC8C, CISD2, NAAA, DNAJC16, RBM4B, KIF2A, RPS12, ITGA11, CLSTN3, TSN, FKBP14, HSPG2, RNASET2, HS6ST2, ABCB7, MR1, RUVBL1, MAP4, RNF170, AXL, BCAP29, GLIPR1, NEGR1, SMAD2, ERO1A, TMED10, PACC1, LRIG2, EDEM1, SLC6A15, ROBO1, EEF2, TRIM28, RXYLT1, SUCO, PLSCR1, LEMD2, GLRX3, BOLA2, FKRP, HLA-B, C1QTNF6, TMED9, EFEMP1, SELENON, CSPG4, SLC39A10, SDF4, GAS1, COL4A1, PPP6R2, GALNT7, IGSF3, LTBP1, ZMPSTE24, MGST1, THADA, HTATIP2, CD320, RRP12, C1GALT1C1, COL4A2, TMPO, PRSS21, MLEC, VMP1, EOGT, SLC7A11, CNIH4, APEX1, DMXL1, TAGLN2, EMC10, KIF5B, COL12A1, HEXB, EIF2AK3, CRELD1, TGFBR1, SLC35B2, SSR2, SIGMAR1, EMG1, PTPN12, SLC39A13, IFNGR1, KDSR, SLC39A14, TPST1, ATF6, CDH13, LIFR, SEL1L3, NME3, PRMT1, FBLN1, IKBIP, CNTNAP3, TM9SF3, CREB3L2, ATF6B, LRP1, LTBR, PIGT, EXT1, SCRIB, CPD, UBA1, CGREF1, PTDSS1, GLB1, ALG3, SPTLC2, SPCS2, MBOAT2, TMEM59, PLD3, CPSF4, CRLF1, RPN1, P4HA2, LAMC1, LBR, TSPAN3, ITGA1, POMGNT2, GGH, CDKAL1, MYCBP2, KCTD12, B3GNT6, NUP35, LRP10, PIGU, BRCC3, NXPE3, PSME2, IGFBP7, RECQL, PSMG1, C5orf15, UBR2, DMAP1, SLC35A2, PRNP, GLG1, RABGAP1, UBIAD1, MRC2, ALCAM, TREX1, TM9SF4, PDIA6, SEMA4B, ABHD12, FRMD5, AIP, MIA2, ITM2C, AGT, SLC7A5, COL5A1, MGAT5, B4GALT4, PPP6R1, DPY19L4, SPOCK1, TRAM1, ATP5PO, KIAA1549, MICAL2, IFITM3, COL4A5, CD44, BMPR2, WFS1, KTN1, FKBP7, MPZL1, USP19, CD276, SUMF2, SMPD1, TMEM109, EXT2, DPY19L1, TPM3, PLOD3, SLC6A8, JAG2, BPNT2, FBLN5, LRPAP1, SC5D, ZDHHC13, PKD2, PDIA5, STIM2, MGAT1, FBN1, ITFG1, TMEM248, WLS, FSTL1, P3H4, MTCH2, ERO1B, CFAP410, COPE, RFT1, LMAN1, RHBDD1, ALG9, COPS8, CLSTN1, GPD2, FGFR4, FBXO22, NPR1, ADGRE2, TMED3, USP5, SELENOT, UNC93B1, SERPINH1, SORT1, SLITRK5, RTN3, SERPINE2, LRRFIP1, PTPRF, TMEM245, SLC30A1, ST3GAL2, TAP2, EMC4, BACE2, RANBP1, YWHAG, TOR1AIP1, MAN2A1, CAV2, GLT8D1, MAN1B1, EBP, ST3GAL1, UBAC2, LPGAT1, B4GALT3, PES1, NCSTN, ATM, CA12, TMTC3, TCTN3, THEM6, HSPA5, ATR, AMIGO2, CTNNB1, ITGA2, RAB14, COL4A6, SEMA3C, B3GALNT2, NR2C2, TMEM165, MARCKS, UTP20, ZDHHC6, PTPRK, JUP, CD59, DNAJC18, PIGO, DNAJC3, TSC2, BSCL2, NAXE, RNFT1, NDUFB9, CD151, BMP1, PPIB, TMEM87A, LAMP2, GPC1, DCBLD1, GPR180, STOM, DNAJB4, OAF, GDE1, CDC37, OS9, ERG28, COL18A1, TGFB2, C1QBP, KIF4A, CD46, SLC39A7, ENTPD6, CCDC134, BDNF, SLITRK4, RRM1, BTN3A2, DPY19L3, L1CAM, CHORDC1, ARSA, FAM3C, PLA2G15, SEC63, MCAM, FAT1, SLC16A3, GLA, NAGA, CHID1, MMP2, ITPR2, NEK4, CPVL, CBX3, MCFD2, CDC50A, TGFBI, POMT2, CD55, LMAN2, FBXO28, PRSS23, POGLUT1, EI24, ITGB4, EDIL3, SOAT1, GPS1, SUN2, TMEM9, MRPS22, CELSR3, UGGT2, MADD, FKTN, TTI1, CNNM3, MIA3, ERBB2, VCP, SLC35A1, ERGIC2, GALNT3, MAN1A2, GLCE, ISOC1, SPAG5, C1GALT1, SEMA3A, RAB21, AGRN, ATP5PB, SCAP, LOXL2, FAM234B, QSOX2, TFPI, TGOLN2, CYP51A1, WDR25, LGMN, SLC9D1, IFT56, P4HTM, LUM, DNAJB12, VKORC1L1, GGT7, ZZEF1, LAMA4, GALNT10, CTSC, SEC62, EIF2AK2, NPC2, PLOD1, EXTL3, ENG, CRIM1, EGFR, DCAF12, ALG1, GSTM3, GRAMD1A, HSPA4L, LAMC3, SLC38A5, TMX2, RINT1, ATP6V0A2, NEU1, DERL2, MANEA, TRAF7, POMT1, ZC3H11A, CTSZ, MAN2B1, NOTCH2, CALR, GNS, IGSF8, SEL1L, NBPF26, TMEM106B, ITPRIPL2, KRTCAP2, TMED2, SLC5A6, BGN, NUCB1, XYLT2, TXNL1, EEF1D, ELP6, GRAMD1B, CLN6, HACD2, USP34, ULBP2, AK2, SQSTM1, FSTL4, YWHAB, DPYSL3, SRPRA, STS, A4GALT, P4HB, ADAM22, TXNDC15, MSRB3, CTNNA1, SPCS1, PCOLCE2, SIAE, LTBP3, SORL1, TTC13, TBC1D4, DDOST, REEP5, B3GALT6, JAGN1, LRP5, PLS3, SLC35E1, GCNT1, SEC22B, ATP6AP2, PLIN3, CD70, CALD1, GOLM2, EMC6, CHSY3, ST6GAL1, ST3GAL4, RAB5C, ESYT1, COL7A1, KDELR3, ABCC1, CDIPT, FHOD1, PCOLCE, CLGN, NUDT4B, POGLUT2, LY6K, LRP1B, CDH2, GXYLT2, CCT8, LAMA5, ABCC4, GPX8, KHSRP, AGPAT2, H6PD, HLA-C, CELSR1, PMEPA1, RCE1, DGCR2, GALNS, P3H1, TMEM161A, BMP6, RRAGA, SGCE, NAE1, PLXNB1, CHPT1, CIAPIN1, SIL1, PBXIP1, LAMB2, NDC1, B3GAT3, LRP8, MGAT4B, IGSF10, XPO6, FAM234A, ATP9A, TENM3, ANTXR1, NPR3, RER1, OSMR, ATP1A1, SSR1, GTF3C1, CYB5R3, SCPEP1, MPG, MESD, SLPI, CHPF2, CLCC1, ERGIC3, SUMF1, BMPER, CRIP2, NCAPH2, COPA, FLCN, TRIM13, SELENOM, LTBP2, SEC61B, NCAPD3, RPL19, NEMP1, HSPA2, SLC4A2, MOSPD2, SEMA3F, PPIC, TPCN1, NRP1, FKBP9, THY1, GOPC, ITGB1, CHPF, POFUT2, MMGT1, S100A4, ARFGEF1, DAD1, HEXA, CAV1, THBS3, STC2, GOLGA2, GTF3C3, NETO2, PRKCSH, MSLN, NCEH1, TXNDC5, RBBP4, GOLIM4, HFE, APP, TIMELESS

Column: pnas.2201980119.sd05.xlsx-Dataset_S5-Gene_Name
Genes (26): PLOD2, HEXA, CPVL, GGH, PSAP, PLOD1, DNASE2, GBA1, PPT1, GLA, GNS, CTSC, NAAA, NPC2, CTSD, CTSZ, LGMN, MAN2B1, PLBD2, PRCP, CTSL, SMPD1, GLB1, RNASET2, MAN2A1, CTSA

Column: pnas.2201980119.sd08.xlsx-Dataset_S8-Gene_Name
Genes (125): P3H4, ATP9A, EXTL3, LDLR, SLC35A1, LRRC8A, ST6GALNAC4, P4HA2, LPCAT2, CRIM1, MEGF8, LTBP1, R3HDM1, UHRF1, PTPRJ, ERLIN2, COL4A1, ENG, PLEKHA5, PRCP, XPO6, TM9SF4, DIPK1A, GXYLT1, TGFBI, ABCE1, UGGT2, PPP6R1, NCAPH2, CD44, GLYR1, P3H3, OSTC, CTNNB1, SCRIB, DSE, FOLR1, NID1, LAMP2, NUP210, CALU, SQSTM1, DCAKD, FAT4, ITGB8, MIA3, SLC27A3, ABHD14A-ACY1, UGT8, TXNDC11, PROCR, BTN2A1, KIRREL1, RCE1, C1QBP, SLC35E1, IGSF10, CACHD1, ZZEF1, B4GALT1, PVR, TMEM41B, COPS4, KIF18A, CDKAL1, FADS2, ADGRG1, SEC62, NAGLU, POMT2, DHX36, CNTNAP1, TMX4, HTATIP2, ITGA5, RELA, ERLIN1, RCN2, NADK, CNPY3, NRP1, FSTL4, DPYSL3, GOPC, ADGRE2, SUN2, SVIL, SLC43A3, MYORG, EMC8, TAPBP, SUMF1, TPX2, NPTX1, CHST14, TSN, RNFT1, CD59, PC, IL1RAP, ZDHHC13, NEK9, PTGES, CHORDC1, ACLY, TFRC, CXADR, ECE1, PPM1L, MET, PTPRK, NGLY1, PDF, C1QTNF6, DSEL, FAM3C, FBN1, ALCAM, SORL1, EPHA2, FKBP10, DHX15, XXYLT1, CTSD, NPR3
